Source: Rummagene, which extracts columns of genes from supplementary tables. Genes are given as human symbols even where the study used another organism, and not in the table's order.

Genes (19): BUD13 PPFIBP1 APOA5 BAZ1B SNX17 TOMM40 ZPR1 ZNF513 GCKR APOE PPM1G MLXIPL EIF2B4 APOC1 BMAL2 TBL2 FZD9 PTHLH BCL7B
Column: cimb-46-00833.nxml-Table_6-Gene

Paper: PMC11726749
